Paper: PMC7812275
Source: Rummagene, which extracts columns of genes from supplementary tables. Genes are given as human symbols even where the study used another organism, and not in the table's order.

Column: JCMM-25-1151.nxml--Gene
Caption: be one of the genes with the highest mutation frequency in HCC, 1 , **2**  The prognostic gene list related to overall survival in TCGA cohortCYP27A1AGPSCYP3A5HMBSADH1ASRMACSL3ALAS1PRDX1GOT2HCCSAMD1CYP2C9SMS
Genes (14): CYP2C9, CYP27A1, ADH1A, ALAS1, HMBS, CYP3A5, ACSL3, PRDX1, SMS, HCCS, AMD1, GOT2, SRM, AGPS
